Paper: PMC10888533
Gene lists read by software from the paper's tables and supplementary files (Rummagene). Names were converted to human gene symbols, whatever the organism studied; row order is not kept.

Column: jcm-13-01065.nxml-Table_1-Type_of_OI
Genes (7): SP7, ST6GALNAC4, WNT1, IFITM5, AR, FKBP10, BMP1
